Paper: PMC3163631
Source: Rummagene, which extracts columns of genes from supplementary tables. Genes are given as human symbols even where the study used another organism, and not in the table's order.

Column: 1471-2407-11-332.nxml--Covariate
Caption: age, menopause and current hormone therapy use. After leave-one-out elimination of insignificant covariates, SCGB3A1, TLN**2**  Genes independently associated with serum estradiol in a linear regression modelSCGB3A1TLN2PTGS1SLITRK4RSPO1DCLK1
Genes (6): SLITRK4, PTGS1, SCGB3A1, DCLK1, RSPO1, TLN2
